Paper: PMC5392680
Source: Rummagene, which extracts columns of genes from supplementary tables. Genes are given as human symbols even where the study used another organism, and not in the table's order.

Column: zbc5349.nxml--Primer
Caption: primers used for gene expression analysis and PCR array data validation are given in **Table 3**  List of primers used for quantitative real-time RT-PCR analysis and PCR array validationCCNFATMCDK4CDKN3CDKN1BRAD1SKP2CDKN1AGADD45AHERC5GAPDHHIV-1 VifHIV-1 p24
Genes (11): ATM CCNF CDK4 CDKN1A CDKN1B CDKN3 GADD45A GAPDH HERC5 RAD1 SKP2
